Gene lists read by software from the paper's tables and supplementary files (Rummagene). Names were converted to human gene symbols, whatever the organism studied; row order is not kept.

Genes (9): IL10, IL13, IL1B, IL2, IL4, IL6, IRF6, LBP, TNF
Column: nihms-1859783.nxml--ALS_patients_n_10
Caption: of stool and plasma inflammatory biomarkers were statistically significant after correcting for multiple comparisons (**Table 1**)  Average (Avg.) and standard deviation (SD) values of inflammatory biomarkers in plasma and stool for ALS patients as well as for partner/caregiver controls, and the average and standard deviation of the difference between patient and controlAnalyteaCRP (x10−6)IFN-γIL-10IL-1βIL-12p70IL-13IL-2IL-4IL-6IL-8LBPLPSTNFCRP (x10-6)

Paper: PMC10676149
